Paper: PMC5043229
Source: Rummagene, which extracts columns of genes from supplementary tables. Genes are given as human symbols even where the study used another organism, and not in the table's order.

Column: srep34181.nxml--Unnamed_0
Caption: the 16 features of dataset along with UPDRS scores25. The correlation coefficients presented in **Table 2**  Correlation coefficients between the features of PD datasetF1F2F3F4F5F6F7F8F9F10F11F12F13F14F15F16
Genes (10): F8 F10 F3 F2 ATP5PF F7 F9 F12 F5 F11
